Paper: PMC12682495
Gene lists read by software from the paper's tables and supplementary files (Rummagene). Names were converted to human gene symbols, whatever the organism studied; row order is not kept.

Column: qims-15-12-12361.nxml-Table_2-Brain_network
Genes (5): SYNM TNIP1 SRI VTN SLC40A1
